Source: Rummagene, which extracts columns of genes from supplementary tables. Genes are given as human symbols even where the study used another organism, and not in the table's order.

Genes (376): ABCA3, ABCC4, ABHD10, ACER2, ACOT7, ACTA2, ACTG1, ACTL9, ADD1, ADGRF4, AEN, ALDH1A3, ALPK2, AMBP, AMPD1, ANKRD13B, ANO4, AP1B1, APEX1, APMAP, APOBEC3C, APOBEC3H, AQR, ARF3, ARGLU1, ARHGAP15, ARHGAP45, ARHGEF3, ARHGEF6, ARSH, ASCC3, ASTN2, ATAD2, ATF6B, ATP2C2, ATPAF1, ATXN1, BABAM1, BAHCC1, BAX, BBC3, BBS4, BCOR, BRD2, C20orf96, C22orf23, CABYR, CADM3, CALB1, CAND2, CAPRIN1, CASZ1, CBL, CBX4, CCDC158, CCDC181, CCDC7, CCDC90B, CCHCR1, CCNG1, CD19, CD37, CD79A, CDC14A, CDC27, CHEK2, CHMP3, CILP2, CIRBP, CLDN14, CLK4, CMBL, CMYA5, CNTNAP4, COL19A1, COL28A1, COL4A4, COL5A2, COL5A3, COMMD3, COX7A2L, CPA4, CPD, CRAMP1, CRISP2, CSMD3, CTNND1, CXCR4, CYREN, CYS1, CYYR1, DCAF11, DCP1B, DDB2, DDX41, DENND2D, DERL2, DHX30, DICER1, DISC1, DLGAP3, DNAH11, DPEP1, DPP8, DUSP5, DUSP9, E2F7, EDA2R, EDNRA, EFCAB11, EFCAB6, EGFLAM, EI24, EIF4B, EIF4EBP2, ELL3, ELOVL2, ELOVL7, ELP4, EP400, EPN3, ESRRA, FA2H, FAHD2A, FAM107A, FAM114A1, FAM177B, FAM181B, FAM47A, FAS, FBXL17, FBXL5, FBXO22, FBXW2, FCHO1, FCRL4, FCRLB, FDXR, FGF10, FHAD1, FIP1L1, FRK, GABRG3, GABRR2, GADD45A, GALNT17, GALP, GCH1, GLS2, GSK3A, HAPSTR1, HERC1, HERPUD1, HIF3A, HNF1A, HOXA3, HSPA13, IFI16, IGFBP4, IGSF21, IKBIP, IL1RAPL1, IL40, ILRUN, INKA2, INTS15, IRF9, IRX2, ISCA2, ISG20, ITFG2, ITIH6, ITM2C, JADE3, JCHAIN, JOSD1, JUP, KAT5, KAZALD1, KCNK17, KCNK2, KDM1A, KIF5B, KRTAP1-1, LCP1, LDB3, LIG1, LMO7, LRBA, LRRC74A, MAGEA6, MAMDC4, MAP1LC3B, MAP4, MAPK15, MARCHF10, MDM2, MED13, MINK1, MOXD1, MPPED1, MRC2, MTF1, MTF2, MXD3, MYO18A, NAPEPLD, NBPF1, NBPF15, NDUFAF6, NDUFS2, NEBL, NEMP1, NFXL1, NIBAN3, NLRP5, NOXA1, NPAT, NTMT1, NUDT3, OGDH, OSBPL9, OTUD6B, P2RX3, PAK4, PAM, PANK1, PAX5, PBRM1, PCNA, PCSK9, PDCL, PDLIM3, PHPT1, PIK3C3, PIWIL3, PKN1, PLCE1, PLK2, PMP2, POLA1, POLH, POM121, PPEF1, PPIB, PPM1D, PRDM7, PRICKLE4, PRKAB1, PRKCB, PRKD1, PRKDC, PRPSAP1, PRR5L, PRRG3, PRSS50, PTGER1, PTGFR, PTPN14, PTPRZ1, PYHIN1, PYY, QKI, RASA2, RBL2, RBM14, RBM17, RBM23, RBM25, RBMY1F, REEP3, RELN, REN, RER1, REV3L, RGL1, RGPD5, RGS11, RGS2, RGS22, RHBDF1, RHOT1, RMND1, ROBO3, RPL21, RPS27L, SACK1E, SAMD8, SCARF2, SEMA3E, SENP7, SESN1, SETD1B, SETD5, SH2D4B, SH3KBP1, SHKBP1, SHTN1, SIRT3, SLC1A6, SLC25A34, SLC28A3, SLC2A5, SLC38A9, SLC41A3, SLC4A8, SLC60A1, SLC6A15, SLC7A6OS, SLC9A5, SLIT1, SLTM, SMARCC1, SNAI2, SND1, SPAG9, SPATA18, SPDYE4, SPEN, SRMS, SSBP4, SSR2, SSX3, STMN2, TBP, TET1, TFDP1, TIMMDC1, TM7SF3, TMEM267, TMEM50B, TMEM87B, TMOD4, TMPRSS3, TMT1A, TNFRSF10B, TNFRSF10D, TNFSF4, TNFSF8, TNR, TP53INP1, TPD52, TPP2, TRAPPC14, TRIAP1, TRIM22, TRIM32, TRIM6, TRIP12, TSPAN8, TUG1, UBA1, UBE4B, UBR1, UFL1, UHRF2, UQCRC2, USP8, VCAN, VSTM2L, VWCE, WFDC10B, WFDC3, XPC, YY1AP1, ZBTB25, ZEB1, ZFAND6, ZFR, ZMAT3, ZNF337, ZNF410, ZNF540, ZNF585A, ZNF703, ZNF79
Column: srep19251-s3.xls-Sheet1-Gene_Symbol
Caption: Supplementary table S2

Genes (37): ACER2, AEN, ANTXR2, ATAD3C, ATXN3, BAMBI, BAX, BLTP1, CHD2, CSH1, DDB2, DDHD1, FAM50A, FCRLA, IST1, ITPR3, ITPRID2, KIF13B, KRIT1, KTN1, MRPS18C, NELFCD, PCNX3, PIWIL3, PKIB, PXN, QKI, RBM17, RPS5, SESN1, SLC44A2, TNFRSF10B, UBN2, WEE1, XYLT1, ZC3H8, ZNF276
Column: srep19251-s5.xls-Hs_Exon_0_1Gy_vs_0Gy_p5_average-Ensembl; srep19251-s5.xls-Hs_Exon_0_1Gy_vs_0Gy_p5_average-symbol
Caption: Supplementary table S4

Genes (39): ACER2, ACTA2, AEN, APOBEC3C, APOBEC3H, ARHGEF3, ASTN2, BAX, CCNG1, DDB2, EDA2R, EI24, EPN3, FAM177B, FAS, FBXO22, GADD45A, GLS2, IFI16, IGFBP4, MDM2, NDUFAF6, PANK1, PCNA, PPM1D, PRKAB1, PTP4A1, REV3L, RPS27L, SESN1, SETD1B, SLC60A1, TAS2R13, TIGAR, TNFRSF10B, TNFRSF10D, TRIAP1, TRIM32, ZNF79
Column: srep19251-s5.xls-Hs_Exon_1Gy_vs_0Gy_p5_average-Ensembl; srep19251-s5.xls-Hs_Exon_1Gy_vs_0Gy_p5_average-symbol
Caption: Supplementary table S4

Genes (174): A3GALT2, ACAP1, ACER2, ACIN1, ACP7, ACTA2, ADRB2, AEN, AGTPBP1, AMZ2, ANKRA2, ANKRD27, ANXA4, APOBEC3C, APOBEC3H, ARHGAP4, ARHGEF3, ASCC3, ASTN2, ATPAF1, BAX, BBC3, BLOC1S2, BRMS1L, CAPN6, CCDC90B, CCNG1, CD70, CD79A, CDC50A, CDKN1A, CHMP7, CIC, CIMAP1A, CMBL, CRAMP1, DCP1B, DDB2, DENND2C, DENND2D, DNAJB1, DNER, E2F7, EDA2R, EI24, ENTREP3, EPN3, ERICH6B, F5, FA2H, FAM111B, FAM177B, FAS, FBXO22, FCSK, FDXR, GADD45A, GCSAM, GLS2, GNG7, GOLGA8H, GOLGA8J, GTPBP2, H2BC11, H4C14, H4C15, HEXIM2, IER5, IFI16, IGFBP4, IKBIP, INKA2, IRAG2, IRF3, ISCU, ISG20, ITPR2, JADE3, KDM5B, KDM7A, KLC4, LAMC1, LIG1, MAMDC4, MAP4K4, MATN4, MDM2, METTL18, MGME1, MRM2, MRPL17, MYC, NDUFAF6, NDUFV3, NIBAN3, OR2G6, OR2T11, OR2T2, OR2T35, ORAI3, PACRG, PAPPA, PAX5, PCNA, PCNP, PHPT1, PLEKHA2, PLK2, PLXNB3, POLH, POLR2A, POPDC2, PPM1D, PPP4R3A, PRDM1, PRKAB1, PRKCB, PTP4A1, PTPN14, PYHIN1, RALGAPB, RAP2B, RASGRP2, RBM14, RBM3, RGL1, RGS11, RINL, RPS19, RPS27L, RRM2B, SARDH, SESN1, SLC2A5, SLC44A2, SLC60A1, SLC68A1, SLC7A6, SLC7A6OS, SOCS4, SPATA18, SPNS2, SRA1, STAT3, STXBP5, TAF3, TAF9B, TAGAP, TET1, TIGAR, TM7SF3, TMEM132D, TMEM68, TMT1A, TNFRSF10B, TNFRSF10D, TNFSF4, TNFSF8, TNPO2, TOPBP1, TP53INP1, TRIAP1, TRIM22, TRIM32, TRIM6-TRIM34, TTC21A, UBASH3B, VWCE, XPC, ZMAT3, ZNF337, ZNF654, ZNF79, ZNF821
Column: srep19251-s6.xls-Sheet1-Gene_Symbol
Caption: Supplementary table S5

Genes (16): ACTA2, AEN, APOBEC3H, ARHGEF3, BAX, DDB2, GADD45A, MDM2, NDUFAF6, PHPT1, PTP4A1, SESN1, TNFRSF10B, TNFRSF10D, TRIAP1, ZMAT3
Column: srep19251-s4.xls-1_0Gy_vs_0_0GY-Symbol
Caption: Supplementary table S3

Genes (42): A3GALT2, ACIN1, ACTA2, AEN, ANKRA2, ANKRD27, ASCC3, BAX, CCNG1, CDC50A, CIMAP1A, DDB2, EDA2R, FA2H, FBXO22, FCSK, FDXR, GADD45A, KDM5B, LAMC1, MAP4K4, MATN4, MDM2, NDUFAF6, PCNA, PHPT1, POLH, POLR2A, RPS27L, SESN1, STAT3, STXBP5, TIGAR, TNFRSF10B, TNFRSF10D, TNFSF8, TOPBP1, TP53INP1, TRIAP1, XPC, ZMAT3, ZNF79
Column: srep19251-s7.xls-DEX_exons_at_0_1Gy-Gene_Symbol
Caption: Supplementary table S6

Genes (155): ABCA10, ACER2, ACTA2, ACTN1, ADRB2, AEN, AFF3, AMZ2, ANKRA2, ANXA4, APOBEC3C, APOBEC3H, ARHGEF3, ASCC3, ASTN2, ATPAF1, BAX, BBC3, BLOC1S2, BRMS1L, CAPN6, CCDC90B, CCNG1, CD19, CD70, CD79A, CDC50A, CDKN1A, CMBL, CYB561D2, CYFIP2, DCP1B, DDB2, DENND2C, DENND2D, DPPA4, E2F7, EDA2R, EI24, EPN3, ERICH6B, F5, F8, FAM111B, FAM177B, FAS, FBXO22, FDXR, FZR1, GADD45A, GBE1, GCSAM, GLS2, GNG7, GOLGA8H, GOLGA8J, GTPBP2, H3C7, H4C14, H4C15, IER5, IFI16, IGFBP4, IKBIP, INKA2, IRAG2, ISCU, ISG20, ITPR2, JADE3, KDM7A, LIG1, MAMDC4, MAP4K4, MDM2, MGME1, MRM2, MYC, NDUFAF6, NIBAN3, NTPCR, OR2G6, OR2T11, OR2T2, OR2T35, ORAI3, PAPPA, PAX5, PCNA, PCNP, PHPT1, PKHD1, PLK2, POLH, POLR2A, POPDC2, PPM1D, PPP4R3A, PRDM1, PRKAB1, PRKCB, PTP4A1, PTPN14, PYHIN1, RAP2B, RASAL3, RASGRP2, RBM14, RETSAT, RGL1, RHOBTB2, RINL, RNF31, RPS19, RPS27L, RRM2B, SARDH, SESN1, SIPA1, SLC2A5, SLC60A1, SLC7A6, SLC7A6OS, SOCS4, SPATA18, SRA1, STAT3, TAF3, TAF9B, TIGAR, TM7SF3, TMEM68, TMT1A, TNFRSF10B, TNFRSF10D, TNFSF4, TNFSF8, TP53INP1, TRIAP1, TRIM22, TRIM32, TRIM38, TRIM6-TRIM34, TSPOAP1, TTC21A, UBASH3B, UBC, VWCE, XPC, ZBBX, ZMAT3, ZNF337, ZNF37A, ZNF654, ZNF79
Column: srep19251-s7.xls-DEX_exons_at_1Gy-Gene_Symbol
Caption: Supplementary table S6

Genes (20): ACTA2, AEN, BAX, CDC50A, DDB2, EDA2R, FBXO22, FDXR, GADD45A, ITGA2, MDM2, NUP133, POLH, RPS27L, SESN1, TIGAR, TNFRSF10B, XPC, ZMAT3, ZNF79
Column: srep19251.nxml--Random_Forests
Caption: the top 20 most important features for each of the classifiers are listed in **Table 2**  Top 20 most important features selected by PAM and Random Forests models for the data at gene and exon levelExonsDDB2POLHMDM2TNFRSF10BRPS27LAENPCNAXPCASCC3ZMAT3GADD45ASESN1C12orf5EDA2RFDXRCCNG1BAXPPM1DFASPAPPA-AS1

Genes (19): AEN, ASCC3, BAX, CCNG1, DDB2, EDA2R, FAS, FDXR, GADD45A, MDM2, PCNA, POLH, PPM1D, RPS27L, SESN1, TIGAR, TNFRSF10B, XPC, ZMAT3
Column: srep19251.nxml--Unnamed_3

Genes (112): ACER2, ACTA2, ADAM28, AEN, AMZ2, ANKRA2, ANXA4, APOBEC3C, APOBEC3H, ARHGAP45, ARHGEF3, ASCC3, ASTN2, BAX, BBC3, BLOC1S2, BRMS1L, CCDC90B, CCNG1, CD70, CD79A, CDC50A, CDKN1A, CDS2, CMBL, CPSF3, DCP1B, DDB2, DENND2D, DNER, E2F7, EDA2R, EI24, ELL3, F5, FAM111B, FAS, FBXO22, FDXR, FGD3, FGF10, GADD45A, GCSAM, GLS2, GNG7, H3C6, HECTD3, IKBIP, INKA2, IRAG2, ISCU, ISG20, ITPR2, JADE3, LIG1, MAMDC4, MAP4K4, MDM2, MGME1, MYC, NDUFAF6, NIBAN3, NSD1, NSF, NSUN7, OR2G6, OR2T11, OR2T2, OR2T35, PANK1, PCNA, PCNP, PHPT1, PLK2, POLH, POLR2A, PPM1D, PPP4R3A, PRKAB1, PRR7, PTGER1, PTP4A1, PYHIN1, RAP2B, RETSAT, REV3L, RINL, RPS27L, RRM2B, SESN1, SLC2A5, SLC7A6, SOCS4, SPATA18, TCAIM, TIGAR, TM7SF3, TMEM131, TMEM68, TMT1A, TNFRSF10B, TNFRSF10D, TNFSF4, TNFSF8, TP53INP1, TRIAP1, TRIM22, TRIM32, XPC, ZMAT3, ZNF337, ZNF79
Column: srep19251-s2.xls-Sheet1-Gene_Symbol
Caption: Supplementary table S1

Paper: PMC4725928
